Gene lists read by software from the paper's tables and supplementary files (Rummagene). Names were converted to human gene symbols, whatever the organism studied; row order is not kept.

Genes (1727): GRM1, CLEC16A, ADORA1, RORA, MYO7B, ZSWIM5, KIAA0319, ZBTB46, CRMP1, SHANK2, FAM194C, GYPC, ATP6V1C2, CLEC18B, CADM1, ATP13A4, PHACTR3, LYST, EMCN, ZFR2, PPFIBP2, ELL, UBE3B, DCC, TYW1, TTC29, FAM53B, LRP8, C10orf105, PDE5A, CDK17, SCFD2, SYT2, TRPM3, FMN1, DIRAS2, SLC4A5, TIAM2, TSPAN18, PDE9A, ADK, CAMK1D, ITGA11, HLCS, HLA-DRB5, NGLY1, MAGI2, C1QTNF1, UVRAG, PARD6G, EXOC1, SRGAP3, GP9, MCOLN2, NFIX, CHN2, NOVA2, SHROOM4, MEDAG, BLTP1, OSBPL1A, ABLIM3, AOPEP, PLEKHG1, LRRC7, ZNRF3, CEP112, SFMBT2, MANBA, KANSL3, ZDHHC14, SLC9A9, SAP30BP, DMGDH, TJAP1, PAH, C14orf132, ITGAE, TIAM1, CDH22, WIF1, NSMCE1, CCDC85C, SYNPO, NCAM1, CARMIL1, PDE3A, KLB, CACNA1H, CPPED1, CHCHD3, CNOT2, SH3PXD2B, RABGAP1L, ENO4, MTMR8, ABLIM1, HUNK, RFX8, WNT3A, RGS6, TEAD4, ASB10, ZNF839, PAX2, TMEM229B, MGMT, CALCRL, DAPK2, ANKRD17, FA2H, VAV3, TNRC6B, KIRREL3, PLXNA2, FYN, MAP2K6, FIBCD1, FAT3, PLEKHH1, ITPRID1, SMPD4, DOT1L, FHAD1, RAD21L1, MUC2, PPEF2, EXT2, CDKL4, ANTXRL, SNTG1, INS-IGF2, TRIP13, CNDP1, FYTTD1, ZRANB1, OTOA, CD44, ST6GALNAC5, CSTPP1, LAMB4, SLC22A4, KIF18B, SOX5, ATP8A1, RUNX1, SLC25A12, SLC2A12, RAB40B, GRIA1, BAIAP2, RIMBP2, ABCC12, SHISA9, COL15A1, YPEL2, REEP1, CCBE1, PRKG1, CIT, CHRM5, ALDH1A2, PTPRM, KY, SENP7, RAB3C, ARMC8, CFAP65, PSMB2, SLC35F2, TANC2, ADCYAP1R1, GRM7, EYA2, RASGEF1B, WNT7A, L3MBTL4, NINJ2, CCNJL, AGBL1, FAM107B, TSPAN15, USP53, AHNAK, INPP4B, IL34, COMMD9, UNC13B, LPAR1, MYO5B, STAC, FAM222A, SPIRE1, CERS6, LPAR5, STS, ZNF423, SPON2, ARHGAP15, NHS, ARFGEF3, CALHM5, CORIN, SULF1, PACS1, RBMS3, TMEM255A, WDFY4, RSAD2, KHDRBS2, TACC2, GLI2, MPP4, LOXL4, TNIK, HK3, MTHFSD, SLC2A9, KCNH7, HAVCR1, PHEX, CCDC175, ARHGAP22, RBM19, ITGB8, GLIS3, PTPRF, PFKL, PLCB1, SHLD1, PRELID2, P2RY6, SLC9A6, CUX1, CBFB, CAMKMT, MGAT3, GALNT18, SLFN13, VWA8, AMBP, PPARD, WNT7B, TGM6, CA12, FRMD1, ESYT3, AUTS2, TBCD, SLC35F1, HDAC9, POR, APBB2, C8orf34, SRD5A2, DNMT3B, IQSEC1, MPPED1, SPNS3, PDGFC, CALD1, RGR, ARHGEF16, EPS15L1, HNF1A, TNNT3, CAMKK1, CDK11B, ZNF496, C10orf120, TRIO, BICC1, WNT9A, CD160, PCDH9, SLC12A7, ATP6V0D1, FGD4, RCAN2, LRRTM4, KCNQ1, FGGY, PPM1H, NGEF, KDM7A, SOBP, RGS12, NOX4, SLIT2, PDE8A, SEMA3C, KCNH1, MVB12B, AOX1, RANBP10, CAV1, GNG2, SH3PXD2A, HSPA12A, S100B, ZNF366, EPHB2, LTBP1, SSBP3, PTGFRN, RAI14, PLA2G12B, TMEM184B, FER, SMAD3, PDZD2, NEK7, STK39, ZC3H12C, VWA3B, KLHL3, BRINP1, MLPH, ACVR1B, DRC4, NPTX2, PEBP4, ARAP1, SNAP47, KANK4, ASXL3, VWA5B1, STAT1, GNAL, CNGA3, TRAM2, CFAP251, ACOXL, PLEKHB1, BEND7, PRKCB, DNAH3, FGF10, ENTHD1, CCZ1B, ST18, RAB3B, HPCAL1, FGF16, NEK6, NOTCH4, NEURL2, HS6ST2, GALNT9, CCR2, AGAP1, ADD2, AK5, SCN8A, C12orf71, DYNC2H1, FNIP1, DKK2, GPM6B, PLCH2, TLN2, CAPZB, DCBLD1, PBX3, MEIS1, TRIM55, CREB5, ARB2A, RTRAF, DSCAM, SEMA5A, PRKAR1B, XKR4, LDLRAD4, COX6C, PCED1B, GAB2, PRKN, TDRD1, NECAB2, RIGI, NKAIN3, IGSF3, ANKRD6, WWOX, MED27, RILPL1, SLCO3A1, NUP210, GALNT17, CACNA1G, ZNF521, TENM4, LMO7, DIAPH3, CHD7, ARHGAP40, TBXAS1, PROM1, SPHKAP, TET2, MCPH1, PDE1A, MED15, RIN3, AP2A2, HECW1, LIFR, MYO1B, DGKH, TTLL10, PRDM16, SZT2, RAD54L, ADAM12, TRAPPC9, BAIAP3, ANO2, KCNMA1, DNAI1, PINX1, AFG1L, SMARCA2, MOV10L1, GRHL2, ADAMTS19, SLC16A8, JAG2, PUF60, XKR7, MAP6, TANGO6, KCNC4, MMP16, KCNT1, HNRNPM, BNC2, RBFOX3, PRKCE, MYO3B, WWC1, SLC35F3, CACNA2D3, FAM135B, MGAT5B, POLR2F, ATP8A2, SLC39A11, EPB41L4A, WDR62, CUBN, GCK, ZNF532, LIMS2, RREB1, FGF14, LILRB5, NRG1, PIK3C2G, MYLK, CD86, GRAP2, AP1G1, DNM3, KCNJ12, VGLL4, UBASH3B, SYNDIG1, SNTG2, NMNAT2, LHFPL1, LMX1A, GRIA3, KIAA1217, PTGER3, PRICKLE2, TTC12, THSD7B, STPG2, ALOX5AP, OPHN1, COL23A1, RAD51B, CNTN2, NTRK1, IFT122, PCP4L1, ADAMTS9, NET1, DGKE, PIK3C2B, PLCZ1, MNAT1, SLC6A8, HEATR3, ZC3H12D, CACNA1C, STARD13, MYO18B, MERTK, RIPPLY1, RIPOR2, GRB10, WNK3, PDZRN4, ABL1, ATRN, ITPK1, CTIF, CDH6, TMTC1, TESC, ADGRF5, HAVCR2, GREB1L, PTPN5, PRKCZ, SLC25A21, MAML2, NFKB1, PELI2, MEGF6, ARRB2, MAPK8IP2, DDC, KRT7, NUP42, MSRA, CPZ, EBF1, PSORS1C2, GNB1L, B4GALNT3, IL4R, ADSS1, TNR, CTNNB1, ZFAT, SLC22A23, RAPGEF1, CEP85L, NID2, TUB, KSR2, ANOS1, LAMA3, SLC12A3, COBLL1, DSTYK, ZNF143, ST6GAL1, GXYLT2, SPECC1L, ARHGEF6, TEX38, CACNG2, GDPD5, SORCS1, AFF3, PKHD1, TENM2, SLC6A6, PASD1, KDM3B, NFATC1, ADPRHL1, SCHIP1, SLC8A1, RALGAPA2, TP73, DPYSL3, MTHFD1, DGAT2, ATP6V1G3, MYO18A, ITGA2, IL1RAPL2, TXNRD2, SLC6A2, KIF16B, SLC25A48, KRT77, VIT, ANKFN1, PTPRN, PARP16, ABCA13, OPCML, MAP2, GNAO1, FOXP1, PCSK7, RARB, ARVCF, FAM120B, HIP1, DAAM1, TFAP2D, SLC4A1, NWD2, CCDC57, ATG4A, LNPEP, XYLB, MIOX, CCDC7, MOB3A, CHST8, CLMP, TUBGCP3, AGPAT3, MECOM, GFRA1, SCN5A, GAS2, LIPC, GRIN2B, PTN, C1orf198, CENPW, FARP2, GRM4, SND1, MC2R, NEDD9, PAMR1, PARVG, UGT1A6, PLCG1, SLC13A4, MYRIP, ADAM22, DPP10, KCNN3, SYT12, TSHZ3, HEYL, MBTPS2, PLP1, COL25A1, AMMECR1L, PTPRN2, SNTB1, KRT75, PDE4B, MAP1B, KCNK2, FBRSL1, LGR5, BMPR1B, PARD3B, CTNNA2, MEIS2, HIVEP3, BACH2, TH, VTI1A, UVSSA, ZNF385B, PON2, ESPNL, ACLY, COBL, JAKMIP1, IGF1R, RCAN1, EPHB1, NPSR1, SMAD6, PLCL1, TMEM178B, PLK3, KCNG1, TKTL1, CACNA1S, CACNA1I, NDRG3, TSPAN9, NEK3, ATP8B1, ACOT11, RPH3AL, PRKD1, ELFN2, POU6F1, DLGAP4, SLC38A10, GCSAM, CARD11, AQP7, ZBTB16, ENPP6, GPR87, PLD1, IL1A, DISC1, ITGA9, MEGF11, TBL1XR1, FAM193B, MRAS, PLB1, P3H2, EDAR, PLEKHG3, FRMD4A, PRKCH, ALK, NOL4L, PDE8B, RAPGEF6, NOD2, IL12RB2, MAP2K5, CNGB1, PPP2R2B, VAT1L, OTUD7A, NCK2, FSIP1, RALY, GPR55, KDR, MOCOS, SCN4B, BTAF1, SRRM4, PAX7, LDB2, TBCK, NHSL2, SLMAP, MTMR1, CFAP100, LRRN2, RPS6KA2, SV2C, DTD1, STK11, KDM4B, AMPD3, CDH9, CHD5, MCMDC2, TMEM132D, SIPA1L3, PTK2B, NRDC, MMP2, PROX1, PADI2, NRP1, PRR5L, HSD17B2, OSBPL5, PLXNA1, KLHL7, SCGN, MAD1L1, CCDC63, LPCAT4, CDK15, ERI3, POGLUT3, GPR156, LRP11, ANK1, MKLN1, HTRA1, MCC, FOXN3, UGT2B11, CPQ, AKIP1, CLPB, ADAP1, LMTK1, LRFN2, ABTB2, BCAS3, SRGAP2, MLLT6, CBLB, ENOX2, CCDC144A, CD40LG, GABRG3, IGF2BP1, CHRNA4, UNC5C, PLXNC1, FAM163A, EXPH5, SLC6A17, RADIL, PPFIA1, KANK1, DRC11, MED12L, RAD54B, SSBP2, HUWE1, CDH11, OR51B5, RASSF10, TMEM132E, CEACAM7, ACTL8, VIPR2, SUCLG1, CHST15, TRABD2B, MACROD2, SUSD6, C1orf74, POU6F2, F2RL3, RAB38, DBX2, SERP2, VWC2, DPYD, POU2F2, TMCC3, SLC38A12, ARSG, TENM3, SMOC1, LCAT, SH3RF1, ENOX1, VSTM4, GSN, WWP2, ROR1, SYT9, GIGYF2, SORCS3, ITGA10, USP43, MAPKAP1, SIPA1L1, SERGEF, CCDC149, RAPGEF5, KIF6, ARF3, PRIMA1, PPFIBP1, PDIA5, CCDC88C, DENND1A, PPIE, TRAPPC10, ZNF618, TTC7A, PSMB7, ACKR3, CELSR2, OXER1, RIN2, VTCN1, SRGAP2C, ARSB, RPRD1B, TBC1D22A, TTC28, BICDL1, SEC14L5, ZFAND3, PALM2AKAP2, BTRC, BCR, SLC24A3, AGBL4, NRXN3, USP14, IQCK, NRAP, RFTN1, RASA3, TGFA, CTDSPL, MROH5, GK5, FTCDNL1, BBX, RXRA, DIPK1C, PIEZO1, FRS2, RASGRF1, CAMTA1, MCF2L2, ZFHX3, SUSD4, PKP1, SAMD4A, ABI3BP, PPP2R1B, PLXNA4, SLC36A4, LBH, VGLL3, PRMT8, DCUN1D4, PRKAG2, SH3D19, DOCK5, POLN, ARHGAP6, CHRNA7, COL19A1, SEMA6D, MAP7, SGPP2, STARD10, MIEF1, GRIN2A, PPM1L, ALPK3, LLGL2, ASAP2, ATP10A, TRHDE, EPHA5, SLC19A3, ENPP7, PIP4K2A, ACTN1, CALY, SSH1, RFX4, STRIP2, DISP3, GAS7, ADAMTSL1, NUAK1, DSCAML1, PEMT, PLEKHM3, GZMH, NRG3, TECTB, SCUBE1, AP3D1, NELL2, GALNT2, CDH12, ARHGEF38, EPHA6, LGR6, DACH1, TNIP3, SLCO2A1, VAV2, DPP6, HYDIN, PPP1R12B, LRP2, ADCY5, LRRIQ1, ATP12A, LRRC4C, HSPA4L, WIPF3, TNS3, ANO10, XYLT1, PTPRD, DDAH1, CSPG4, TDRD9, DLGAP1, TEAD1, DPH6, MAP3K20, WDR91, PTCHD4, ZCCHC24, PAX5, BFSP1, AGPAT4, CFAP299, FBXO41, ITPR1, WWC2, WHRN, CMIP, DOK6, TBC1D5, NAALADL2, NT5M, SH3TC2, FRMPD1, FSTL4, ACTG2, ABAT, MAOA, LRRC27, VPS13D, CYYR1, KCNK3, DMC1, KIF21A, CAPN8, MPZL1, FGF6, CNBD1, SDK2, KHDRBS3, MORN4, METTL24, IGFBP5, FBLN2, IGFBP2, ZNF804B, CHST3, CTCFL, PUDP, WDR7, ADARB2, RAMP3, GPR12, LOXL2, C16orf82, HMCN2, B4GALT1, XPR1, DRC10, KRT23, SLIT3, TNPO3, TRAF3, GABBR2, IRAK3, FARP1, DMXL1, NXNL2, COLEC12, RFC3, RALGPS1, CTNNBL1, KLHL2, LYG2, TRIM16, AOAH, CHST11, UIMC1, CACHD1, RHEX, BMAL1, TSC2, PCDH19, DERL1, EFNB1, OCA2, MYH11, ADSS2, PLEKHA7, TMEM273, CDH8, TMEM114, RRM2, DLGAP2, NELL1, RCBTB1, DOP1B, IL2RA, RBFOX1, EPHA3, GNG7, CNTNAP5, PSD3, CSMD2, PCYT1B, MAPKAPK3, GNS, INPP5A, NMT1, SFXN5, PKD1L2, INSC, NGF, FAM168A, BMP8A, ADPGK, CSMD3, KIF26B, LHFPL6, ME3, NCALD, NEGR1, SLITRK1, LPIN1, AFF2, RPTOR, SDK1, MYCBPAP, UPP2, FAM110B, DOCK2, MEI1, TMEM72, IQSEC3, TUBA8, LARGE1, LZTS1, CASZ1, NCOR2, CLEC19A, UBE2G2, DACH2, ASTN2, CADPS, EFCC1, SH3GL2, SPSB4, DAB1, COQ8A, NRXN1, GATA5, USP42, DNAAF9, VPS53, ABTB3, NAV1, NR3C2, TSHZ2, RRAS2, STON2, KREMEN1, PRSS23, ITGAL, ERC2, PFKM, ADAM8, PRTFDC1, PACRG, GALNT10, TRANK1, FAM221A, CTSB, SCAPER, LIX1, SORCS2, NPS, MAPKAPK5, DEPTOR, NRXN2, ACSL1, DPYSL2, FOLR1, NEURL1B, CYB5B, TSEN15, LRIG3, ANGPT4, ADAMTSL3, CACNA1D, NCOA5, CCDC60, TG, CLSTN2, TCF7L1, GOT1L1, PIWIL2, KCNK5, ADCY2, PDCD1, CDH5, TMEM123, DMRT1, EMP1, EPB41L2, TTC7B, UROS, ACTN4, COL13A1, KNDC1, CYB561, BMPER, FHIP1A, BLTP3A, ICA1, OSBP2, LMO1, OSBPL3, C6orf89, ANKRD29, ZFYVE28, MICAL3, MVP, TMTC2, GPR39, NPAS3, TMEM132B, EIF3L, CUX2, ARHGEF3, CCSER1, CDKAL1, SLA, CFAP92, STAMBPL1, ACSBG1, MAG, MAL2, SLC10A7, COL4A1, BSN, ARHGAP26, FREM2, HCN4, SLC7A14, OR4F6, FILIP1, ATR, ADGRD1, GMDS, ARL15, NFASC, PPP3CA, DIAPH2, QRFPR, GASK1A, SHISAL1, DOCK1, MND1, P2RX3, CREBRF, PSMA1, PARVA, ST8SIA6, NOD1, ZDHHC9, STEAP1B, COL20A1, CDON, PLET1, SART3, CHCHD6, SH3RF3, TEX264, PTPRG, ELOVL6, TMEM108, TMEM248, MACROH2A1, TTLL11, LTBP2, GPRIN1, ABHD6, CMSS1, NAAA, BCKDHB, GAD2, LHCGR, ITPKB, CSMD1, EFCAB6, DGKI, KIAA1549L, SPNS2, TRDMT1, NTM, RUNX1T1, LRRC39, ERBB4, ACSS1, CNTNAP2, NPAS2, TUFT1, PLPPR1, FOXN1, TNS1, ELL2, GPC3, ULK4, SPTLC3, IQCH, MXRA8, SYAP1, KLHL29, NT5DC2, FAHD2A, MSI2, GPD2, PCARE, RAP1GAP2, MYOM1, CDRT4, CLC, INPP5D, RSU1, DRC9, ERC1, SMYD3, MAMLD1, EDNRB, SMS, ASIC2, PAXX, SVIL, LRRC20, SLC7A11, EXOC6, LMF1, SLC9A2, GRK5, ST7L, PALLD, NRIP2, ATP13A5, WNK2, POFUT1, KCNJ16, PCDH7, ABLIM2, STK32C, LYPD2, GABPA, DNER, NOSTRIN, C10orf71, SKP2, TSNARE1, GLB1L3, PPARGC1A, AMBRA1, BANP, PLEKHA6, VWA5A, ATP8B4, ALAD, AK7, TMOD2, EDARADD, USP48, CFAP61, SNCAIP, PXDNL, KCNN2, SLC6A13, PKIG, VMAC, DOCK9, FHIT, CLYBL, RANBP17, NAV2, SLC34A2, POC1A, KIF17, RHBDD1, OPRK1, SHISAL2A, MAGI1, TMC1, GLIS1, DLG2, PKNOX2, ABCC5, ERAP1, ELOVL5, HDHD3, AR, EFR3B, LAMA1, CASK, BMP5, TRPS1, CSGALNACT1, MDGA2, DIS3L2, PDGFB, KCNK9, MYO7A, PAK3, SLC19A1, NKAIN2, NAA11, APBA2, P4HA2, DTX4, MAN1C1, ACACA, FMNL2, C2orf80, PARD3, SERINC5, SIL1, KLHL25, FRMPD2, BBS1, FBXL14, NRG2, BRF1, BPIFB3, SLC35F4, NCCRP1, HTRA3, MYO1E, CPA5, MAML3, TRIM44, ZNRF4, CTTNBP2, LHFPL3, LIPA, GRM8, PDE6B, CNPY1, COL27A1, PALMD, UTRN, CTXND1, EMILIN2, UNC5D, SLC15A3, ARHGEF10L, LMX1B, DAB2, PLEKHM1, ADAM19, CPE, ZSWIM2, FHOD3, CD109, CACNA1B, EP400, CDS2, PDLIM1, SH2D3C, SLC16A2, TLE1, KCNIP1, SPATA13, APAF1, RETREG1, ABI1, NBEAL1, ADAMTS18, ARHGAP24, SLC16A12, DYSF, LMCD1, MYLK3, SOX6, ITSN1, RFLNB, FGF13, MTR, XXYLT1, CFAP77, MBP, CACNG3, CCDC102A, HPSE2, HNF4A, ZCCHC18, NFIA, SCP2, PTPRJ, FLRT1, HEG1, MTNR1B, NEU4, KALRN, COL17A1, GPC6, RALYL, CACNA1E, ATOH8, DIPK1B, DMD, NF2, BRINP2, LRMDA, INVS, SCD5, SLC35G2, EXOC6B, SHC3, CKAP4, PLCH1, TAFA5, CAST, DPEP1, COG5, FLT1, UNC5B, STK16, CETP, SH3TC1, TAGLN3, IQSEC2, THADA, ARMC2, CTNND2, PIEZO2, LARP1B, CCDC91, IGSF9B, ABCC4, TSPAN11, GRM5, COL26A1, GPR137B, MTHFS, RNF216, AKR1C2, CAMK2A, TLE2, ITGB5, GRIK4, SLC30A5, SPPL2B, CDH2, BABAM2, PCP4, SYN3, RNF217, SGCZ, FBLN1, UGT3A2, STUM, TULP4, LCN9, KIAA1549, VPS41, PHF2, E2F2, MUC5B, PREX1, ZNF804A, SH3BP4, CPNE4, ARHGAP42, ADAMTS12, SPINT2, MEGF10, ZNF536, UROC1, SDC2, ADCY9, TBX1, RAB31, TRPC5, PAX6, IDH1, SNED1, PES1, MCF2L, BCAR3, SLC6A3, ACSF2, SH3BP5, HTR2C, PIGR, FBXL13, SLC37A1, SMTNL2, ADGRF1, CHLSN, MPRIP, DIABLO, SLC13A3, CDK14, COL4A6, C1orf21, GPR139, SSUH2, CDH23, STX8, IRS1, NTNG1, TRIM9, CDH13, KAZN, INTS6L, DGKG, CD9, DAB2IP, TBL1X, PRDM5, CEACAM3, TEX2, NTRK3, S100A16, CD200R1L, RAC2, ECE1, RP1L1, DNAJC1, TNFSF15, F13A1, ZNF592, CRTC1, CCDC93, ESRRG, PPP1R1C, ELP4, TGM1, ENTREP2, PIPOX, CPNE3, NECTIN1, FGF2, LRP6, MYO9A, CCNY, TOX, MICAL2, NRCAM, ADAM18, CMTM8, RAB11FIP3, FRMD3, FTO, CCDC3, ABCC9, NEK11, TMEM169, GLI3, TSPEAR, FBXO4, ADAMTS17, EGFR, CLIP4, RERE, TFCP2L1, TMEM164, MPPED2, RELN, ETS1, ALPL, OTOF, MVK, TBC1D9B, VEGFA, NTN4, CNTNAP4, DPF3, CRACD, RAB3GAP1, CBFA2T3, TCERG1L, EEFSEC, SLC22A12, THSD4, PCNX2, AKAP6, DNAH9, ZMIZ1, GRID1, PTPRT, BOC, TOP2A, PTPN3, PEPD, ABHD17A, STK32A, PIGU, PRKCA, SHISA6, CES5A, ITPR2, ZNF407, SH3YL1, BICD2, ASPH, CALN1, ILDR2, SNX24, PAQR5, EPHA10, NYAP2, MACROD1, IL1RAPL1, IMMP2L, CD55, NATD1, SNX29, RELL1, EDN3, DENND2A, KLHL26, EIPR1, ARNT2, SYNE1, LHPP, SPTBN1, CRACR2A, CWC27, SFRP1, ADRA2C, CELF4, ARK2C, CDH4, ALG14, MELTF, ERGIC1, TRIP12, LPP, TMPRSS6, LIMCH1, RUNX3, KRT80, RYR3, SPOCK1, SYNE3, AKR1B15, NTN1, DYNC1I1, GHR, SGCD, OPN3, ZMAT4, ABCA1, C12orf42, TRPC4, COL4A2, SLFN5, ZDHHC3, CIROZ, SETD7
Column: pbio.3000221.s009.xlsx-Table_S3-Unnamed_5

Genes (1339): GPC6, ABAT, FGF10, LPAR5, TULP4, MC2R, MYO7A, SH3BP4, PCNX2, SYT9, ECE1, SSUH2, VIPR2, IL1A, PROM1, XKR4, PTPRN2, PTPRN, CDH23, PARD3, UTRN, RYR3, LMTK1, LRRTM4, CLSTN2, ITPR2, CACNA1G, INPP5A, SLC34A2, CD109, DMRT1, VMAC, SFXN5, GRB10, LYST, TBL1XR1, PKNOX2, DNAH9, ILDR2, SLC35F3, LPAR1, ARFGEF3, ALAD, KHDRBS2, MYLK3, CHD7, TOX, SPON2, KCNK5, STARD10, MEDAG, CHD5, PTPRT, PLXNA1, MYCBPAP, ADAMTS18, PLD1, ACTG2, TBX1, PTPN5, DOCK5, ADAMTS12, E2F2, STK11, MOB3A, CACNG2, PHF2, ARHGAP24, LMF1, MLLT6, TSPAN11, GNG7, STPG2, VAV3, AP1G1, ARB2A, GLB1L3, GABPA, PLET1, PHEX, PUDP, CYB5B, POU2F2, SLC2A12, WWOX, PAMR1, SRGAP2C, TBCK, DPH6, TMEM229B, ATP6V1G3, CDH2, DPYSL2, PIPOX, REEP1, ELOVL6, SH3PXD2B, KLHL25, NCK2, RIN2, USP53, SLFN5, STK39, CEACAM3, HIVEP3, TRDMT1, PDGFB, CDK14, TMEM72, FAM110B, SOBP, WNT7A, VWA5A, GALNT9, KCNN3, CCDC93, SEMA6D, OTUD7A, LDB2, TNNT3, DPEP1, CCNJL, GRIN2B, RIPPLY1, KIAA1549, CDH8, CSMD1, SIPA1L1, RASSF10, SERGEF, SPNS3, RABGAP1L, HEG1, KALRN, RRAS2, ERC1, BTRC, EBF1, ANGPT4, CHRNA7, MTMR8, MPPED1, SDK2, CES5A, MOV10L1, LAMA1, UBASH3B, CFAP299, TGFA, RARB, CDH6, HLA-DRB5, WWC1, COX6C, NTN1, NRP1, KCNK9, TKTL1, KIAA1549L, HTRA3, AUTS2, MED12L, RBMS3, WNK3, S100B, CENPW, CCDC85C, TTLL11, ADRA2C, RPTOR, EDN3, KRT75, CLYBL, NRG1, KIF26B, PAK3, EDARADD, KSR2, DRC10, FHIP1A, CPNE4, SLC35F2, ARF3, GALNT18, FARP2, CD200R1L, SH3RF1, VTCN1, USP42, DYSF, CDH9, KLHL29, NPSR1, ARRB2, C14orf132, GATA5, LRIG3, NGEF, ARHGAP15, PDE1A, GRIN2A, FGF13, SVIL, CUBN, CYB561, STS, SUCLG1, NUP210, AGAP1, SORCS1, ITPK1, PRR5L, TLE1, C10orf71, CARD11, TG, KRT7, ALDH1A2, NHS, ZFR2, IL12RB2, LRRN2, TRPC5, ADAM22, USP14, PCP4, TTLL10, IQCH, ARHGEF38, HTR2C, APBA2, ENOX2, RAP1GAP2, CCDC91, ZBTB46, P2RY6, ADD2, ABCC12, RASGRF1, ACLY, PCDH7, COL25A1, NEU4, ALPL, ADORA1, GFRA1, PLXNA2, CORIN, MAP2, SAMD4A, LMCD1, AFF3, AFG1L, LIX1, ITGA2, CIT, NPS, PLCH2, GABBR2, SNTG2, KIAA1217, SYNE1, IL2RA, TCF7L1, TRAM2, MAP1B, PRKG1, MYO5B, ARSB, NEGR1, TRIM44, TRPC4, ACSBG1, PPFIA1, SPPL2B, PLA2G12B, FSIP1, GPR87, GALNT2, CDH22, PLCH1, BNC2, QRFPR, DNAJC1, SYT12, RRM2, MSI2, STAC, TRIP13, HSPA12A, MMP2, ZFAND3, RCAN1, PDZRN4, MKLN1, SHISAL1, HPSE2, STUM, OSBPL3, SH3TC2, HLCS, TTC7B, CCDC102A, TH, GRM7, ARHGAP40, VAV2, TP73, ADK, COG5, POC1A, MAPK8IP2, MPRIP, GPRIN1, DMGDH, SLC4A5, BBX, ABLIM2, FOLR1, MYO18B, CCDC144A, AFF2, RORA, P3H2, ACTN4, ELOVL5, FAM168A, ITPKB, SYNE3, BFSP1, GDPD5, CTDSPL, CFAP100, ZNF521, NCALD, VTI1A, MYH11, TBCD, RHBDD1, ADAMTS9, CD86, RAC2, AMMECR1L, ATOH8, SLC6A17, RELN, TLE2, APAF1, CHCHD3, SLC35F1, CLPB, CHLSN, PCED1B, ERAP1, UROS, BABAM2, CEP85L, PALM2AKAP2, MEIS1, FLT1, TSNARE1, RAD54B, ETS1, TFCP2L1, AGBL4, PFKM, COL4A2, RERE, ASPH, INPP4B, PPP2R2B, PSMA1, ATP13A5, CPPED1, PCSK7, DOCK2, TUBGCP3, TXNRD2, FHOD3, CCNY, KCNQ1, CLC, OPHN1, TSHZ2, FBXL14, GNAL, ADSS2, NOD2, SLC22A23, ARK2C, APBB2, LCN9, PACS1, SGPP2, TEAD4, CDRT4, CACNA1D, CAMK1D, UVSSA, PADI2, PRMT8, PLP1, TEAD1, DOT1L, CAMKK1, TDRD1, ABHD17A, CWC27, RETREG1, EMILIN2, DAB2IP, C2orf80, WWP2, EYA2, PRSS23, RCAN2, CLEC16A, PON2, LYG2, EFNB1, TNS3, ABL1, PRKCB, ZDHHC9, ADAP1, CPZ, ITPRID1, KLHL3, MGAT5B, PKD1L2, EMCN, TGM6, LARGE1, PFKL, CAV1, SLC6A3, GPR139, TBC1D9B, DSTYK, RALGPS1, HNRNPM, TDRD9, CEP112, SHC3, MAD1L1, NYAP2, PDE6B, SLC9A2, PLB1, NOD1, LOXL4, VWC2, ASB10, NRXN2, SLCO2A1, GPR12, NFIA, LGR5, ERC2, PRKN, ENPP7, FHIT, SLC12A3, SNX24, BRF1, TMEM132E, TMEM178B, CNDP1, ZSWIM5, RAB31, NRG2, PUF60, SMTNL2, FGF14, SPIRE1, SLC24A3, CNPY1, CACNA1E, MTR, IMMP2L, PPFIBP1, BICC1, SHISAL2A, TRIP12, LIPC, PLEKHH1, MAGI1, SGCD, SLC22A4, SDK1, SLC19A1, SCD5, GMDS, PKHD1, SDC2, DAB2, RAB3GAP1, DGKI, TMCC3, NBEAL1, ELFN2, LTBP1, ZNF532, CIROZ, GASK1A, ARHGEF3, SH3YL1, CDH4, CFAP251, C12orf71, WIF1, TRAPPC9, CTNNA2, CSTPP1, NKAIN3, TTC12, ALG14, SLC38A10, CHN2, DLGAP2, XKR7, UNC5C, ASAP2, ITGA9, PTPRG, C16orf82, UGT3A2, NRCAM, NELL2, PBX3, NTRK3, KDM7A, BMPR1B, CRTC1, IGSF3, IL1RAPL2, WNT3A, TENM2, LMX1A, ESRRG, PLCB1, NFASC, BICDL1, PPP1R12B, HEYL, PASD1, NAALADL2, RBM19, RELL1, KANK4, SLMAP, OXER1, LRRIQ1, MYRIP, CDS2, SLC35F4, ATP8A2, VPS53, MAML2, RP1L1, FAM194C, SLC36A4, FA2H, SMAD6, CFAP77, RPRD1B, GNS, MAL2, PTPRJ, NKAIN2, GRM1, B4GALNT3, ERGIC1, GRIA3, NFIX, PALLD, CASK, PREX1, FAM163A, SHLD1, SHISA6, CDON, GAD2, CCDC149, CRACD, ANKRD29, AOX1, NECTIN1, TRPS1, RAPGEF5, TMTC1, PPM1L, VWA5B1, OPN3, KRT77, MYLK, TSPAN18, DYNC1I1, COL4A6, AK5, SH3PXD2A, CACNA1C, NOVA2, AK7, CNTNAP5, NEURL2, PRDM16, LGR6, PEMT, TMEM108, JAKMIP1, THSD4, PLEKHA7, LNPEP, CCDC63, SAP30BP, TSPAN15, USP43, MYO1E, TMC1, DOK6, SORCS3, PAX2, NHSL2, SYAP1, C10orf105, ACOXL, TRPM3, EXT2, RIPOR2, SLCO3A1, ABLIM3, MEGF11, SOX5, NTM, CNOT2, TSPAN9, CCDC3, ZMIZ1, HTRA1, CALCRL, SKP2, SUSD4, C8orf34, CPQ, DRC11, ACVR1B, TRIM9, SLC4A1, GABRG3, ANKRD17, MGAT3, CNTN2, PCDH19, SZT2, FMNL2, TMEM132D, SENP7, MIOX, MTNR1B, SLC35G2, CHST8, CLEC18B, OTOA, EPS15L1, CREBRF, RNF217, CAMTA1, MAGI2, TAFA5, RAMP3, CALN1, AGPAT3, PRKCE, ADCY5, CSPG4, KRT23, PDIA5, ATP10A, ATP8A1, CNGA3, GPR39, SPINT2, EP400, LZTS1, NUAK1, PXDNL, CD9, TSPEAR, NOTCH4, DNER, ZC3H12C, MYO7B, MVK, ARHGAP22, CRACR2A, ZDHHC14, SLC12A7, MED15, MCPH1, POLR2F, SV2C, FIBCD1, WNT7B, NXNL2, RAB3C, CALY, LRRC4C, ENTHD1, PAXX, GPR137B, HUWE1, CEACAM7, LRRC27, PRKAR1B, CAST, STON2, CHCHD6, ZCCHC24, NEDD9, RAD21L1, CD44, SMPD4, NPTX2, GLIS3, AMBP, HECW1, NCOR2, ARVCF, GPM6B, MAG, OSBPL5, AR, RIGI, GZMH, KIF17, NEK6, FAT3, ZNRF4, NFATC1, INPP5D, AOPEP, CADPS, SCGN, ITGAL, DPF3, LMX1B, NCAM1, MAML3, ITGA11, CADM1, CAPN8, DCC, SRD5A2, ASIC2, MAP2K6, POR, THADA, ZNF804B, CACNA1I, C10orf120, ABTB2, DPP6, PPFIBP2, VAT1L, STAT1, RALGAPA2, TRIM55, SRGAP3, ABI3BP, NRIP2, PIGR, NAAA, TMEM273, KCNMA1, TNRC6B, CNGB1, DENND1A, NRXN1, KCNJ16, CASZ1, SCP2, RFC3, BBS1, PTPRM, GAS7, TMEM123, SORCS2, MAP7, LAMA3, SLC13A4, MACROD1, ACTN1, LPP, FAM120B, LRP6, SCHIP1, CPNE3, ARHGAP6, PTPRF, FBLN1, CHST11, JAG2, RCBTB1, PARVA, PDGFC, SCAPER, MYO1B, TMEM184B, NEK7, MEIS2, MMP16, TEX264, FRMD3, FAM222A, TRABD2B, CLIP4, DSCAM, DNAH3, FOXN3, OCA2, MTHFSD, POU6F2, DAB1, TIAM2, AP2A2, ITGB8, SCN5A, PIEZO1, SLC16A2, CUX2, FHAD1, RAI14, MAMLD1, USP48, GNB1L, CALHM5, AQP7, TIAM1, ST8SIA6, FGGY, STK32C, MEGF10, PIK3C2G, EXOC1, EPHA6, AHNAK, BLTP3A, KIRREL3, AGPAT4, ARHGAP42, CNTNAP2, IGF1R, LRRC39, OTOF, TMOD2, PRKCA, SMARCA2, GRM4, PAQR5, SCUBE1, EMP1, DOCK1, CCDC60, PRTFDC1, EFCAB6, TTC29, MBTPS2, GRIK4, SH3RF3, CAMK2A, RXRA, PPARGC1A, AKR1B15, KREMEN1, KCNK3, NT5M, FGD4, PDE9A, PLXNA4, BMAL1, CACNA2D3, TMEM132B, ASTN2, RASA3, PLCZ1, CLMP, NET1, ABCA13, OSBP2, IDH1, MGMT, ENOX1, GK5, KIF21A, B4GALT1, CTXND1, LRMDA, STEAP1B, ALPK3, RUNX1, GRIA1, SLC16A12, AP3D1, FGF6, GPD2, EFR3B, TEX2, HSPA4L, DNAI1, IL4R, GHR, BICD2, ENTREP2, FBLN2, FRMPD2, COMMD9, CREB5, CBFA2T3, EPHA3, CAPZB, KDR, TBC1D22A, TESC, DLGAP4, LLGL2, CRMP1, NOX4, LMO1, SHROOM4, ST6GALNAC5, ABHD6, L3MBTL4, ARMC2, ARHGAP26, FTCDNL1, PCARE, TSC2, DBX2, CALD1, NUP42, SLC25A21, MYO18A, PTPN3, KANK1, EEFSEC, RPH3AL, INTS6L, ACSS1, GCSAM, UNC13B, SART3, OPCML, MACROH2A1, HUNK, CMSS1, HIP1, ZSWIM2, BCR, CFAP65, CTCFL, NPAS3, SLC7A14, LIMS2, F2RL3, GPC3, IRS1, PLEKHB1, RSAD2, SETD7, PTK2B, FAHD2A, FTO, ARHGEF10L, MORN4, WDFY4, TSHZ3, ALOX5AP, GLI3, RFTN1, KDM4B, MND1, COL15A1, COL26A1, ADAM12, CELSR2, RASGEF1B, PKP1, ADAMTS17, DENND2A, MCMDC2, TMPRSS6, LRRC7, BANP, FILIP1, CHRNA4, HS6ST2, ZNF618, STRIP2, OR4F6, KCNT1, ABCC9, HDAC9, POLN, KCNK2, ICA1, COL13A1, DSCAML1, DDC, ABCA1, DACH2, ADGRF5, EDAR, SND1, MXRA8, ANKRD6, LPIN1, RALY, IQSEC3, PARD3B, KNDC1, SLA, GAS2, BMP8A, ATP6V1C2, FMN1, ZNF407, CCR2, KAZN, FLRT1, PHACTR3, ITSN1, PPM1H, MICAL2, FSTL4, DDAH1, GOT1L1, FOXP1, S100A16, SGCZ, MIEF1, PTPRD, C1orf74, DIRAS2, DNAAF9, PRKD1, NDRG3, DIAPH3, RILPL1, GYPC, ZNF496, ZNF385B, PEPD, ALK, CA12, ABLIM1, ANOS1, SOX6, EPB41L2, DISC1, SLIT3, LIFR, CFAP61, ACSL1, HK3, SHISA9, NOL4L, PPARD, SPNS2, SLC9A9, FAM135B, AMPD3, IGFBP5, NRAP, SMYD3, TNR, ZC3H12D, HAVCR2, PCYT1B, RBFOX1, KCNIP1, MAP2K5, SSBP3, TYW1, FAM107B, TMEM169, ADCY2, SLC8A1, SPSB4, SLC38A12, HNF4A, WDR62, TNS1, BAIAP2, UROC1, MAP3K20, PINX1, CDH11, PCP4L1, ARHGEF16, PLPPR1, GRAP2, PAH, LYPD2, CNBD1, GLI2, DLGAP1, ANO2, RIN3, TENM4, DEPTOR, SSH1, TAGLN3, MLPH, PLEKHM3, PLEKHA6, PSD3, GREB1L, C12orf42, PAX7, SFMBT2, KLB, STAMBPL1, DLG2, DAAM1, ATR, BRINP2, ATP13A4, PSMB2, UBE3B, SH2D3C, BCKDHB, MPPED2, PEBP4, NAA11, SNAP47, RGS6, PTN, ADAMTSL1, SYNDIG1, CCDC88C, KLHL7, NPAS2, NR3C2, RAB3B, PAX5, TTC7A, COL23A1, GNG2, DTX4, TANC2, PRKAG2, ACOT11, PARD6G, GLIS1, DRC4, NELL1, CTTNBP2, DAPK2, PDE4B, SH3TC1, DNMT3B, FBRSL1, SNCAIP, NRXN3, HYDIN, RPS6KA2, STX8, PPP3CA, RAPGEF1, SLC6A8, FOXN1, RGS12, ANO10, NT5DC2, EXOC6, BPIFB3, BACH2, LMO7, NRDC, DERL1, SH3GL2, ZBTB16, EGFR, RUNX1T1, ATRN, LHFPL3, ADARB2, SHANK2, YPEL2, CMIP, HPCAL1, DMD, PROX1, CSMD3, SRRM4, MBP, NRG3, EPHB2, CDH13, ABCC5, NECAB2, HDHD3, WNK2, WIPF3, NOSTRIN, IQSEC1, HCN4, PDE3A, CACNA1B, FRMD4A, CCBE1, ADPRHL1, CLEC19A, KIF6, MAN1C1, CD55, COL20A1, ZMAT4, SMAD3, ENPP6, RAD51B, DOCK9, CTNNBL1, FGF2, ADSS1, RGR, VPS13D, VGLL4, ANKFN1, GRK5, KCNC4, TET2, PDCD1, PIP4K2A, ADAMTSL3, LRP8, CARMIL1, VPS41, TUB, ADGRD1, CACHD1, PTGER3, NTN4, ERBB4, LILRB5, MCOLN2, UIMC1, DACH1, MECOM, AOAH, SPATA13, FARP1, KIF18B, FAM193B, ATP12A, ESPNL, SULF1, HAVCR1, CELF4, VEGFA, CCSER1, SRGAP2, CTSB, GSN, RAB40B, AKR1C2, COL4A1, RBFOX3, GPR156, INS-IGF2, PLK3, LRFN2, PCDH9, MCF2L, SLITRK1, ERI3, ITPR1, HSD17B2, MCC, AMBRA1, POU6F1, INSC, SERINC5, ZNF839, VIT, GNAO1, XYLT1, MUC5B, ADAM8, PTGFRN, NAV1, SLC39A11, SLC9A6, ZNF804A, ANK1, CSMD2, TJAP1, CHST3, GRID1, PSMB7, KDM3B, SNX29, LTBP2, ABCC4, TNFSF15, PKIG, RUNX3, XXYLT1, LRP11, LRRC20, PRELID2, KCNJ12, ADAM18, NAV2, IGSF9B, SLC6A13, CTIF, TRAF3, RFX8, MAP6, TENM3, NEK11, TGM1, EPHB1, PLEKHG1, GAB2, CETP, MDGA2, DIPK1C, EFCC1, XYLB, IQSEC2, FGF16, ELL, WDR7, RANBP17, ZFHX3, P2RX3
Column: pbio.3000221.s009.xlsx-Table_S3-Unnamed_6

Paper: PMC9746999 (part 3 of 4)
